Paper: PMC10025971 (part 1 of 16)
Source: Rummagene, which extracts columns of genes from supplementary tables. Genes are given as human symbols even where the study used another organism, and not in the table's order.

Column: mmc17.xlsx-oncogene-gene
Caption: with CPI that were involved in multiple oncogenic pathways (Figures 5E, S31A, and S31B, **Table S16**)  Table S16. Cancer-associated genes with abnormal DNA methylation associated with CPI, related to Figure 5
Genes (64): AKT2 ALK AR AURKA BCL2 BTK CCND1 CCND3 CCNE1 CD276 CDK6 CREB1 CYP19A1 DDR2 DEK EIF4E ERG ESR1 ETV5 EZH1 FGFR1 FLI1 FLT3 FOXF1 FOXP1 FURIN FYN GATA2 GNAS GSK3B GTF2I IL6ST JUN KRAS MDM4 MECOM MET MITF MYC NFE2 NR4A3 NRG1 NUP98 PDCD1 PIK3CA PIK3CD PLCG2 PPARG PRKACA RRAGC RRAS2 SETDB1 SFRP2 SMYD3 SRC TLX1 TRIP13 U2AF1 USP8 WHR1 XPO1 YES1 YY1 ZBTB20

Column: mmc17.xlsx-supressive_gene-gene
Genes (59): ANKRD11 APC ARID1A ARID1B ARID3A ARID5B AXIN2 B2M BCL10 BCOR BMPR1A BRCA1 CASP8 CDK12 CDKN2B CTR9 DDX41 DTX1 EGR1 EPHB1 ETV6 FOXF1 FOXP1 KLF3 LATS1 LATS2 MITF NPM1 PHOX2B PIK3R1 PMS1 POT1 PTCH1 PTEN PTPRD PTPRS RB1 RECQL RECQL4 RNF43 ROBO1 RTEL1 SESN1 SESN2 SETDB1 SFRP1 SFRP2 SLFN11 SMARCA2 SMARCA4 SOCS3 STAG1 STK11 TBX3 TOP1 TP53BP1 TRAF3 TRIP13 ZBTB20

Column: mmc17.xlsx-kinase-gene
Genes (127): ABL1 ABL2 ACVR2A AGK AK2 AKT2 ALK ALPK1 AMHR2 ATM BMPR1A BRDT BRSK1 BUB1 CDC42BPA CDC42BPG CDC7 CDK11B CDK12 CDK17 CDK18 CLK1 CLK2 CLK3 CSNK1D CSNK1E DDR1 DTYMK DYRK1B DYRK3 EIF2AK1 EIF2AK4 EPHA10 ERBB2 FASTKD5 FGGY FLT3LG GCK HCK HK3 INSR IP6K1 IRAK3 JAK1 KALRN KDR LCK LIMK1 LRGUK MADD MAP3K10 MAP3K14 MAP3K7 MAP3K8 MAPK1 MAPK10 MAPK4 MAPK8 MAPK9 MATK MELK MET MNAT1 NEK11 NEK3 NEK4 NEK6 NEK9 NME2 NRBP2 NTRK3 OBSCN PAK2 PDGFRA PFKFB3 PHKG1 PI4K2A PIK3CD PIK3R1 PIK3R3 PIP5K1A PKLR PKN1 PRKACA PRKAR1B PRKAR2A PRKAR2B PRKCB PRKCQ PRKCZ PRKD1 PRKD2 PRPF4 PTK2 PTK2B RAF1 RPS6KA5 RPS6KB2 SCYL3 SGK1 SIK1 SPHK1 SRC SRM STK25 STK31 STK33 STK35 STK40 STRADA STYK1 TAOK1 TAOK3 TEC TGFBR2 TNK1 TP53RK TRIB2 TSSK1B TSSK2 ULK4 VRK3 WEE1 WHR1 WNK4 YES1 ZAP70

Column: mmc17.xlsx-TFs-gene
Genes (61): AR ARID3A ARRB1 ASCL1 ATOH1 BACH2 BATF BRD3 CAMTA2 CASZ1 CHD3 CIITA CREBBP CREM CTBP2 DLX4 E2F6 E2F8 EHF ELF1 ELF5 ELK3 EOMES ESR1 ESR2 FOXG1 FOXK1 FOXP1 FOXP2 GATA4 GMEB1 GRHL3 HBP1 HMGN1 HOXA4 HOXA5 HOXA7 HOXC8 IRF1 IRF2 IRF4 IRF5 MAFB MAFK MITF MSX1 MYOD1 MZF1 NR2F2 ONECUT1 OTX2 PAX3 PAX6 PCGF2 PITX1 POU2F1 PRAME PRDM14 RARA RARG RORA

Column: mmc12.xlsx-estimateCor_cor_del-Table_S11_The_Spearman_s_correlation_between_CPI_and_CNAs_across_TCGA_cancers
Caption: Table S11. The Spearman’s correlation between CPI and CNAs across TCGA cancers, related to Figure 5
Genes (19): CDKN2A CDKN2B DMRTA1 ELAVL2 IFNA1 IFNA10 IFNA13 IFNA14 IFNA16 IFNA17 IFNA2 IFNA4 IFNA5 IFNA6 IFNA7 IFNA8 IFNE KLHL9 MTAP

Column: mmc13.xlsx-ACC-id
Caption: Table S12. Changes of mRNA in the high CPI group across TCGA 33 cancer types, related to Figure 5
Genes (1022): A1BG AACS ABCB1 ABCB4 ABCC2 ABI3BP ABLIM2 ACAP1 ACAT2 ACE ACSL5 ACTRT3 ACY1 ACY3 ADAMTS10 ADAMTS16 ADAMTS18 ADAMTSL4 ADD2 ADGRA2 ADGRE1 ADGRE2 ADGRG1 ADGRG5 ADGRL3 ADH1C ADH4 ADH6 AGMAT AGRP AGXT AIF1L AIMP2 AK7 AKAP7 AKNA AKR1B1 AKR1C1 AKR1C2 AKR1C3 ALAS1 ALDH1B1 ALDH3B2 ALDOC ALPK2 ALPL AMDHD1 AMHR2 AMOTL1 ANGPTL2 ANKLE1 ANKRD22 ANKRD29 ANXA1 AP1S1 APOBEC2 APOE AQP2 AQP9 ARAP3 ARHGAP24 ARHGAP30 ARHGAP9 ARHGEF35 ARHGEF5 ARL11 AS3MT ASB4 ASIC4 ASMT ASPHD1 ASS1 ATP1A2 ATP1A3 ATP4A AVIL B3GNT3 B3GNT7 BAMBI BASP1 BATF BATF3 BBLN BCKDHA BEND5 BEST1 BHLHE22 BIN2 BIRC3 BMF BMPER BOC BRSK1 BSN C11orf21 C11orf86 C12orf75 C16orf54 C1R C1orf94 C6orf132 CABP7 CACNA1C CALCA CALHM5 CAMK1D CAMSAP3 CAPG CARD16 CARMIL2 CASP1 CASS4 CAV1 CAV2 CAVIN1 CAVIN3 CBLN4 CCDC141 CCDC178 CCDC68 CCIN CCL11 CCL5 CCN1 CCNA1 CCR2 CCT6B CD109 CD160 CD163L1 CD2 CD200R1 CD226 CD24 CD244 CD247 CD248 CD27 CD274 CD300LF CD300LG CD37 CD3D CD3E CD4 CD52 CD68 CD7 CD83 CD8B CDH20 CDH23 CDH3 CDH6 CDKN2A CDON CDSN CEL CELA1 CEMIP CES4A CFAP221 CFAP58 CFB CGAS CHD7 CHN2 CHRNA3 CHRNB4 CIB4 CIDEA CIDEB CILP CIMIP2B CISH CKMT2 CLC CLDN1 CLDN11 CLEC10A CLIC3 CLRN3 CLXN CMKLR2 CNGB1 CNKSR1 CNN2 CNTNAP1 COL11A1 COL12A1 COL14A1 COL15A1 COL17A1 COL1A2 COL23A1 COL24A1 COL2A1 COL5A2 COL6A1 COL6A2 COL6A6 COL8A2 COLEC11 COLEC12 COX6A2 CPLX3 CPN2 CPNE5 CPS1 CPXM1 CR1 CRIP3 CRTAM CSF2RA CSF2RB CSF3R CSGALNACT1 CST5 CST7 CTAGE4 CTAGE9 CTLA4 CTNNAL1 CTRB2 CTSG CTSS CTSW CTXN1 CUBN CUZD1 CXCR2 CXCR3 CYBRD1 CYP11A1 CYP17A1 CYP1A1 CYP21A2 CYP27B1 CYP2E1 CYP3A7 CYP4X1 CYP51A1 CYP7B1 CYSRT1 CYTIP DAPP1 DCLK1 DCLK3 DDN DDT DDTL DDX3Y DEF6 DEPDC7 DEUP1 DHCR24 DHCR7 DIRAS1 DLD DLGAP1 DMKN DNAH1 DNAH11 DOCK2 DOCK4 DPEP2 DPP10 DPP6 DPYD DPYS DPYSL3 DRP2 DUSP16 DZIP1L EBF1 EBF2 EBP ECM1 ECM2 EDAR EDNRA EEF1A2 EEIG2 EGFL6 EIF1AY ELOVL3 ELOVL7 EMID1 EMILIN1 EML6 EMP3 ENPP1 ENPP3 EOMES EPB41L1 EPHA1 EPHA3 EPO ERBB2 ERG28 ESRRG EVA1A EVC2 EVX1 FA2H FADS1 FADS2 FADS6 FAHD2B FAM110B FAM131B FAM163A FAM174B FAM178B FAM222A FAM86B2 FANCA FAP FASN FATE1 FBLIM1 FBLN7 FBP1 FBXO32 FCGR2C FCGR3B FCN1 FCN3 FCRL6 FDFT1 FDPS FDX1 FDXR FERMT3 FGF9 FGFBP3 FGFR4 FGFRL1 FGR FITM1 FLG FLNA FLRT1 FN1 FNDC11 FNDC4 FOXD2 FPR2 FRAS1 FREM2 FSD1 FUT7 FXYD2 FXYD5 FXYD6 FZD9 GABRE GAL3ST4 GALNT12 GALNT13 GALNT9 GAPT GATA5 GBP2 GBP4 GBP5 GCKR GCSH GEM GFI1 GFRA1 GGT6 GHRL GLDN GLI2 GLRX GLT8D2 GNB4 GNLY GNPTAB GNRHR GPAM GPER1 GPM6B GPR158 GPR161 GPR171 GPR176 GPR39 GPR55 GPR61 GPR68 GPRC6A GPT2 GRB7 GREB1 GREM1 GREM2 GRID2IP GRIK5 GRM6 GSDMB GSG1 GSTA3 GSTA4 GSTT2 GUCY1A2 GZMA GZMB GZMH H2AC25 HAAO HACD4 HAP1 HAPLN3 HCAR2 HCN2 HCRTR2 HDAC9 HDC HDHD3 HEY2 HHIPL2 HK2 HLA-DOB HLA-DQA1 HMGCR HMGCS1 HOXD3 HPCAL4 HPD HRCT1 HRH1 HRH2 HSBP1L1 HSD17B7 HSD3B2 HSPD1 HSPE1 HTR1B HTR2B HYAL1 ICOS ID2 IDH1 IDI1 IER3 IFI27 IFI6 IFIT1 IGF1 IGF2BP1 IGFBP4 IGSF5 IKBKE IKZF1 IL15 IL16 IL17RE IL18RAP IL1R2 IL23R IL2RA IL2RB IL4R IL7 INHA INPP4B INSIG1 INSYN2B IRF1 IRF6 ITGA10 ITGA4 ITGAD ITGAL ITGAM ITGAX ITK JAK3 JAKMIP2 JAML JPH4 KAZN KBTBD11 KCNG3 KCNH3 KCNJ10 KCNK3 KCNMB1 KCNN1 KCNN4 KDM5D KHDC1 KIR2DL1 KIR2DL3 KIR2DS4 KIRREL1 KITLG KLF12 KLF5 KLHL14 KLHL29 KLK7 KLRB1 KLRD1 KLRK1 KRT15 KRT86 KYNU LAIR1 LAMC3 LAPTM5 LARGE2 LAT LAT2 LAX1 LBH LCN6 LDLR LDLRAD4 LEFTY2 LFNG LGALS14 LGALS3BP LGI3 LGI4 LGR6 LHB LHPP LILRA3 LILRB1 LILRB2 LINGO1 LIPE LIPG LMAN1L LMTK1 LOC728392 LOXL1 LOXL4 LPA LRP1 LRRC24 LRRC73 LRRC75A LRRK1 LRWD1 LSS LTA LTB LY9 LY96 LYPD5 M1AP MACROD2 MAG MAGEL2 MAP2K6 MAP3K15 MAPK8IP1 MAPK8IP2 MARS2 MBL2 MBOAT1 MC2R MDGA2 MDH2 MEI1 MEOX1 MEST METRNL MFAP2 MGST1 MILR1 MIP MLXIPL MMAB MMD2 MMP2 MMP28 MMRN1 MOAP1 MOB4 MOCOS MOSPD3 MPV17L2 MRAP MRC2 MRPL4 MS4A1 MS4A14 MS4A15 MS4A2 MSC MSMO1 MSN MSRB3 MST1R MTFP1 MUC20 MVD MVK MYLK MYO1G MYOF MYOZ2 N4BP2L1 NAIP NAT16 NBL1 NCAM2 NDN NECAB1 NEU4 NFE2 NFKBID NFKBIZ NGEF NHLRC4 NHSL1 NKG7 NKX2-5 NKX2-8 NKX6-1 NLGN4Y NLRP3 NOD1 NOS2 NPNT NPPB NPTX1 NR0B1 NR1H4 NR4A3 NR5A1 NRCAM NRG1 NRP2 NRTN NSDHL NTS NTSR2 NXNL1 NYAP1 OBP2B ODAD3 OLFM2 OLFML1 OLFML3 OR2A7 OSBPL3 OTOF P4HA3 PACSIN1 PAG1 PAGE2B PALM PAPSS2 PAX9 PCBP3 PCDHB13 PCDHB15 PCDHB16 PCDHB2 PCDHB8 PCDHGC5 PCNX2 PCP4 PCSK6 PDCD1 PDCD1LG2 PDE1A PDE2A PDE3A PDE6A PDE6H PDGFRL PDLIM4 PDX1 PEG3 PGM5 PGR PGRMC1 PHF21B PHLDA2 PHLDB2 PHOSPHO1 PHYHIP PI16 PIK3R6 PILRA PIP5K1B PITX2 PLA2G15 PLA2G4D PLAAT4 PLAC8 PLAG1 PLAGL1 PLAT PLAU PLAUR PLCB2 PLCB3 PLCE1 PLCH1 PLCL1 PLCXD3 PLD5 PLEK2 PLPP4 PLPPR1 PLS3 PLXDC1 PLXNA3 PMEL PNLIPRP2 PNMA8A PNMA8B PNPLA3 POF1B POPDC3 POR PORCN POSTN POU2AF1 POU2AF3 PPIF PPP1R18 PRDM1 PRDM8 PRDX2 PREX2 PRF1 PRKAR2B PRND PRR15 PRRG4 PRRT2 PRSS8 PSORS1C1 PTAFR PTCH1 PTGDR PTK7 PTPN22 PTPRCAP PTPRF PXDNL PYHIN1 PYROXD2 QPCT RAB26 RAB27B RAB36 RAB37 RAB3A RAB3B RAET1E RAET1G RALYL RANBP3L RAP1GAP RASA2 RASA3 RASAL1 RASL10B RASL11B RASSF4 RASSF6 RBM44 RCAN2 RCSD1 RDH11 RELN REN RFLNA RFX6 RFX8 RGL4 RGS16 RGS2 RGS6 RGS7BP RGS9BP RHBDL3 RHBG RHOF RHOH RHOU RIDA RIIAD1 RIMKLA RIN3 RIPOR2 RND2 ROPN1L ROR2 RPS4Y1 RSPO4 RTL9 RTN4R RUNDC3B S100A11 S100A4 S100B SALL2 SAMM50 SBK1 SC5D SCARB1 SCCPDH SCEL SCGN SCHIP1 SCML4 SCN4A SCUBE1 SDC2 SEL1L3 SELP SEMA3B SEMA4A SEMA6B SERHL2 SERINC2 SERPINI2 SERTAD4 SETBP1 SFTPC SGK2 SGSM1 SH2D1A SH3BP5 SHISAL1 SHOC1 SIAH3 SIDT1 SIGLEC11 SIGLEC9 SIRPG SIT1 SIX1 SLA2 SLAMF1 SLAMF6 SLAMF7 SLC15A2 SLC19A3 SLC1A2 SLC22A11 SLC24A3 SLC25A20 SLC26A1 SLC26A2 SLC2A6 SLC30A10 SLC31A1 SLC38A8 SLC44A4 SLC47A1 SLC51A SLC6A9 SLC7A2 SLC9A2 SLIT2 SMCO3 SMIM3 SMIM43 SNAI2 SNCAIP SNCB SNRPN SNTG2 SNURF SOD3 SORL1 SPATA6L SPATC1 SPEG SPINK1 SPINK6 SPMIP8 SPN SPRR3 SPSB1 SPTB SQLE SRMS SSC5D STAR STARD4 STAT4 STK17B STK32A STX1A SUCNR1 SUGCT SULF1 SULT1A1 SUSD5 SV2A SVIL SYCP2 SYNPO2 SYP SYT10 SYTL1 TAFA4 TBC1D10C TBX3 TBXA2R TCP10L TDO2 TENM4 TESK2 TESPA1 TEX29 TF TFAP2A TFAP2E TFB2M TFR2 TGFA TGFBI THEMIS THY1 TICAM2 TIGIT TIMP1 TINCR TLDC2 TLR2 TLR5 TM4SF1 TM7SF2 TMC8 TMEM106A TMEM151A TMEM171 TMEM176A TMEM176B TMEM215 TMEM52 TMEM63C TMEM71 TMEM97 TMIGD2 TMSB4Y TNFAIP2 TNFRSF18 TNFSF11 TNFSF14 TNNI3 TNS3 TOGARAM2 TPSAB1 TPSB2 TRABD2A TRANK1 TRIM22 TRIM31 TRIM9 TRIP10 TRO TRPC6 TSPAN1 TSPAN10 TSPAN17 TTBK1 TXK TYRO3 UBASH3A UBASH3B UBE2QL1 UCHL1 UCHL3 ULBP3 UQCRFS1 USP9Y UTY VAMP8 VCL VCX3A VGF VIL1 VPREB3 VWA5B1 VWCE WDFY4 WFIKKN2 WNT4 WNT5B WNT6 WSCD1 XCL1 XCL2 XKR9 ZAP70 ZBP1 ZCCHC12 ZFP69 ZFY ZIK1 ZNF154 ZNF208 ZNF257 ZNF300 ZNF311 ZNF354C ZNF418 ZNF492 ZNF541 ZNF578 ZNF671 ZNF676 ZNF683 ZNF732 ZNF831 ZNF879 ZNF98

Column: mmc13.xlsx-BLCA-id
Caption: Table S12. Changes of mRNA in the high CPI group across TCGA 33 cancer types, related to Figure 5
Genes (602): A2ML1 ABAT ABTB2 ACP7 ACSBG1 ACSM6 ACTBL2 ADAD2 ADAM12 ADAM19 ADAMTS12 ADARB1 ADD2 ADGRV1 ADH7 ADIRF ADTRP AGR2 AKR1C1 AKR1C2 AKR1C3 AKT3 ALDH1L1 ALPK2 ALPP AMOT ANK2 ANKRD34B ANXA10 ANXA3 APBA2 APCDD1L APLP1 AQP9 AREG ARHGAP29 ARK2C ARSI ATOH8 ATP1A4 B4GALNT1 BACH2 BARD1 BCAS1 BEND6 BHMT BICC1 BICD1 BIRC3 BMAL2 BMP3 BMP7 BMPR1B BNC1 BPIFB1 BRSK2 BTBD16 C10orf67 C12orf75 C1QL1 C1QL4 C20orf141 C6orf15 CAB39L CACNA1I CACNA2D1 CACNG4 CALB1 CALB2 CALML5 CAND2 CAPN13 CAPN14 CAPN9 CAPNS2 CARMIL2 CASP14 CASQ1 CBY2 CCBE1 CCL15 CCL18 CCL20 CCL28 CCL8 CCN6 CCND1 CCNE2 CD109 CD274 CDA CDH18 CDH26 CDK5R1 CDKL2 CDKN2A CDKN2B CDSN CEACAM7 CEBPA CECR2 CELSR3 CFB CGAS CHCHD10 CHP2 CHST11 CILP CLCA4 CLCN4 CLDN9 CLIC4 CLMP CLSPN CLU CLVS1 CMKLR2 CMPK2 CNTLN CNTNAP2 CNTNAP3 COCH COL10A1 COL16A1 COL4A3 COXFA4L2 CP CPA4 CR2 CRTAC1 CSF2 CST6 CTHRC1 CTSE CTSV CWH43 CXCL10 CXCL11 CXCL13 CXCL2 CXCL3 CXCL5 CXCL9 CXorf49B CYP1B1 CYP24A1 CYP26B1 CYP3A5 CYP4B1 CYP4F11 CYP4F22 CYP8B1 DAND5 DEGS2 DEPDC7 DHRS2 DMRTA1 DNM1 DPF1 DPP4 DPT DQX1 DSC2 EDN1 EEF1A2 EFEMP1 EGFR ELAVL2 ELFN2 ELOVL4 ENHO ENTPD3 EPGN EPHB2 EPHB6 EPHX2 EPHX3 EPSTI1 EREG ERN2 ESYT3 F3 FABP4 FABP6 FADS6 FAM124A FAM171A2 FAM174B FAM184A FAM3B FAM3D FAP FBLN7 FBN2 FBP1 FFAR2 FGD6 FGF5 FGFR3 FKBP5 FMN1 FMO1 FN1 FNDC1 FOLR1 FOXA1 FOXD1 FOXH1 FRMD5 FRMPD1 FSD1 FSD1L FSTL4 FXYD3 GABRP GAGE2D GAS1 GAS2L3 GBP5 GDF15 GDPD2 GFPT2 GJB4 GJC1 GNAO1 GNG4 GPR137C GPR156 GPR15LG GPR176 GPR37 GPRC5C GPRIN1 GPX2 GRAMD2A GREB1L GREM1 GRM5 GSDMC GSTA1 GSTM1 GSTM2 GSTM3 GSTM4 GXYLT2 HACD2 HDAC9 HEPHL1 HERC5 HLA-DQA2 HMGA2 HMGCS2 HOGA1 HOXB13 HOXC13 HOXC4 HOXD4 HPGD HPSE HS3ST6 HSD17B2 HSD3B1 HTR1D HTR2C HYCC1 ICAM1 ID1 IFI44L IFNE IGF2 IGF2BP1 IGF2BP2 IGF2BP3 IGFL2 IKZF3 IL11 IL12RB2 IL17RD IL1R2 IL20 IL24 IL6 IL6ST IL7R INA INHBA IRAG2 ITGB8 IYD KALRN KANK4 KATNAL1 KCNG3 KCNS1 KHDC1 KIAA1549L KIRREL1 KL KLC3 KLHDC7A KLHL9 KLK10 KLK4 KLK5 KLK6 KLK7 KLK8 KLK9 KRT13 KRT15 KRT34 KRT6B KRT6C KRT81 KRT86 KRTAP5-10 KRTAP5-8 KRTAP5-9 KRTCAP3 L1CAM LAMA1 LAMA3 LAMC2 LCN2 LGALS4 LHX1 LHX2 LIFR LIPG LPA LPIN2 LRFN2 LRRC15 LRRN1 LRRN4 LY6D MACF1 MAGEA4 MAGEA9B MAMDC2 MAOA MATCAP2 MCOLN3 MELTF MESP1 MESP2 MFAP2 MFAP5 MIA MMD MMEL1 MMP11 MMP3 MOB3B MPPED2 MSLN MSMB MT1M MT2A MTAP MUC16 MUC2 MUC4 MYBPC1 MYO3A MYT1 NAV2 NAV3 NBPF15 NEURL3 NFATC2 NFE2 NKAIN2 NMNAT2 NMU NOD2 NOG NOX5 NPBWR1 NRCAM NRXN3 NSG1 NT5E NTN1 NUP62CL NWD1 OLR1 ONECUT2 OR13A1 OSMR OTX1 OVGP1 OXCT1 OXGR1 P2RX7 P4HA3 PACRG PADI3 PALM2AKAP2 PAQR5 PAX5 PCDH9 PCDHGB5 PCP4L1 PCSK5 PDCD1LG2 PDZD2 PDZK1 PDZK1IP1 PGAP4 PGBD5 PHGR1 PI3 PITPNM3 PLA2G10 PLAAT2 PLAAT3 PLEKHG4B PLIN5 PLPP4 PLPPR1 PLXNC1 PM20D1 PNCK POPDC1 POPDC3 POSTN POU2AF3 PPP1R14C PRDM16 PRLR PRR11 PRSS3 PRTFDC1 PSCA PTN PTPRQ PTX3 PYGO1 RAET1L RAPGEFL1 RARRES1 RASGRF1 REN RGS20 RGS4 RHEBL1 RIMKLB RIMS2 RIMS3 RIPOR3 RNASE7 RNF128 RNF157 RNF182 ROR1 RORA RRAD RSAD2 RTN4RL1 S100A7 S100A7A S100A8 S100P SAA1 SAA2 SACK1C SALL4 SAMD13 SAMHD1 SBSN SCD5 SCEL SCML2 SCN8A SCNN1B SCNN1G SECTM1 SEMA6A SERPINA1 SERPINA3 SERPINB2 SERPINB7 SERPINB9 SERTAD4 SFRP2 SH2D5 SHH SHOX2 SHROOM3 SIGLEC15 SIMC1 SLC14A1 SLC16A1 SLC28A3 SLC30A4 SLC41A2 SLC52A1 SLC5A7 SLC7A4 SLC9A7 SLCO1A2 SLCO4A1 SLFN11 SLFN13 SLIT2 SLITRK6 SMC1B SMCO2 SNCG SNX31 SORL1 SOX9 SP5 SPAG17 SPDEF SPEF2 SPHK1 SPIN4 SPINK1 SPOCD1 SRPX SRRM3 ST3GAL5 ST8SIA2 STAC STAG3 STOX1 SULT2A1 SULT2B1 SYCP2 SYT12 TAC3 TBX1 TCN1 TDRD9 TENM2 TESC TEX15 TFF1 TFF3 TFPI2 TGFA TGM1 TGM2 TIPE3 TLL2 TMEM178A TMEM38A TMEM52B TMPRSS2 TMPRSS3 TMPRSS4 TMT1A TNC TNF TNFAIP3 TNFAIP6 TNNC1 TNNT1 TOX3 TP63 TRABD2A TRIM31 TRIM36 TRIML2 TRPV3 TSPAN2 TSPAN8 TTLL7 TUBB2A TUBB2B UGT1A10 UGT1A6 UGT1A9 UGT8 UPK1A UPK1B UPK2 UPK3A VEPH1 VSIG2 VSTM2L WDR31 WDR72 WFDC13 WIPF3 WNK4 WNT11 WSCD2 WT1 XIRP1 XK YBX2 ZBED2 ZBP1 ZBTB7C ZDBF2 ZG16B ZIC5 ZNF385A ZNF385B

Column: mmc13.xlsx-BRCA-id
Caption: Table S12. Changes of mRNA in the high CPI group across TCGA 33 cancer types, related to Figure 5
Genes (279): ABCA6 ABCA8 ABCA9 ABI3BP ACER2 ADAM12 ADAM22 ADAMTS12 ADAMTS16 ADAMTS18 ADAMTS2 ADAMTS6 ADCY5 ADH1B ADIPOQ AKAP12 ALDH1L2 ANK2 ANKRD30A ANKRD44 AR ASPN ASXL2 ATP7B AVPR1A B3GALT5 BACH2 BARD1 BHMT2 BICC1 BICD1 BNC2 BTBD19 BTBD8 CACNA2D1 CBLN2 CCN4 CCNT1 CCR4 CDK15 CDKL5 CDKN2B CEP85L CHRDL1 CHRNA6 CILP CKMT1A CLMP CNKSR2 CNTN1 COL10A1 COL12A1 COL14A1 COL17A1 COL3A1 COL4A6 COL5A2 COL6A3 COL8A1 CPED1 CRACD CRISP3 CSRNP3 DCX DDI2 DDR2 DIO1 DOCK5 DOK6 DSC3 DSG3 EBF2 EDIL3 EGFR ERCC6L2 ETV3 EXOC6B F13A1 FAM168A FAT2 FAT3 FAT4 FBN1 FIGN FLG FLRT2 FMN1 FNDC1 FOXP2 FRMD3 GABRP GALNT5 GAS2L3 GLI2 GLIS3 GNMT GREB1L GREM1 GXYLT2 HACD2 HAS2 HGF HIPK3 HMCN1 HS6ST3 IGSF1 IGSF10 IKZF3 IL6ST IL7R INHBA IPMK ITGA8 KANK4 KERA KIAA1549L KIF26B KIRREL1 KLF7 KLHL11 KRT14 KRT5 KRT6B LAMA1 LAMA2 LAMC2 LATS1 LCOR LRP1B LRRC15 LRRN1 MACF1 MAML2 MBNL3 MEGF10 MFHAS1 MGAT5 MICAL2 MINDY2 MMP13 MMP16 MUC16 MUC5B MXRA5 MYO9A MYSM1 N4BP2 NALCN NBEAL1 NBPF10 NBPF14 NBPF9 NCOA2 NECTIN3 NEFL NEK5 NFATC2 NHSL2 NOS1AP NRG1 NTRK3 OGN OMD ORM1 ORM2 OSMR P2RX7 PAK3 PALM2AKAP2 PAPPA PARD3B PCDH10 PCDHGA11 PCDHGA12 PCDHGA2 PCDHGA5 PCDHGA6 PCDHGA9 PCDHGB2 PCDHGB3 PCDHGB4 PCDHGB5 PCDHGB6 PCDHGB7 PCDHGC5 PCSK5 PDE1C PDE3A PIK3CG PLXNC1 PNMA2 POF1B POMK POSTN PREX2 PRKAA2 PRKG1 PROX1 PSD3 PTPRD PTPRT PYGO1 RAD54L2 RALGAPA2 RAPGEF6 RASA2 RASEF RASSF6 RBMS3 REL RELN REST RGPD5 RNF150 ROR1 RUNX1T1 SACK1B SCN7A SCN8A SCUBE3 SEMA3D SERINC5 SERPINB5 SESN3 SFMBT2 SFRP1 SGCD SHANK1 SHISA6 SHISAL1 SIGLEC6 SIM1 SLC16A7 SLC24A2 SLC27A6 SLC28A3 SLC30A4 SLIT2 SMAD9 SNX29 SORCS2 SOWAHA SOX10 SPATA13 SPON1 ST6GAL2 ST8SIA6 STON1-GTF2A1L STUM SVEP1 SYNE3 SYT9 TAOK1 TBX18 TCN1 TENM2 THBS2 THBS4 TLL1 TMEM200A TNN TP63 TSHZ2 TTBK2 UGT8 UHMK1 UNC5C VCAN ZBTB20 ZDHHC20 ZFHX4 ZFPM2 ZKSCAN8 ZNF354C ZNF366 ZNF521 ZNF699 ZNF827 ZSCAN23

Column: mmc13.xlsx-CESC-id
Caption: Table S12. Changes of mRNA in the high CPI group across TCGA 33 cancer types, related to Figure 5
Genes (489): A2ML1 ABCA12 ABCA13 ABHD2 ABO ACADL ACER2 ACVR1C ADAM19 ADAM22 ADAM23 ADAMTS12 ADAMTS15 ADAMTS16 ADAMTS2 ADAMTS7 ADCY2 ADH7 ALOX12B ALOX15 ALPG ALPP AMTN ANK1 ANKRD29 ANKRD34B ANKRD44 ANKRD6 AR ARFGEF3 ARHGAP11B ARSJ ASXL2 ASXL3 ATP12A ATP13A4 ATP13A5 ATP7B ATP8B2 AVPR1A B4GALNT1 B4GALNT3 BAHCC1 BARD1 BCAS1 BHLHE41 BICC1 BMP3 BRIP1 BRWD3 BTBD19 BTC BTNL9 C11orf86 C6orf141 CACNA1D CACNA2D1 CAMK1D CCDC144A CCDC39 CCN4 CCNT1 CCR4 CD1E CDH11 CDH26 CDH6 CDKL5 CEACAM5 CEACAM6 CEACAM7 CFAP20DC CGA CGNL1 CHP2 CHST6 CHST9 CILP CLIC6 CLSPN CLSTN2 CLVS1 CNTN1 COL10A1 COL1A1 COL21A1 COL27A1 COL3A1 COL4A5 COL6A3 COL8A1 COL8A2 COMP CPS1 CRCT1 CRISP3 CSAG3 CYP1B1 CYP27C1 CYP2C19 CYP4F12 CYP4F3 CYSLTR1 DAAM2 DCHS2 DDI2 DDR2 DISP3 DMRT2 DMRTA2 DNAH5 DNAJC22 DOC2B DPY19L3 DUOX1 E2F7 EBF3 EDIL3 EHF ELAPOR1 ELAVL2 ELK3 ELOVL4 EML6 EN1 ERN1 ERN2 ETV3 EXOC6B EYA2 F5 FABP6 FAM110C FAM13C FAM161B FAM168A FAM3D FAT3 FAT4 FER1L6 FHL1 FIBIN FLG FLRT2 FMN1 FMO2 FNDC1 FNIP2 FOLR1 FOXD1 FOXN1 FRAS1 FRRS1 FRY FUT6 FXYD4 FZD10 GABRP GAL3ST2 GALNT5 GAS2L3 GATM GCNT4 GHR GLDC GOLIM4 GPC3 GPR158 GPR173 GPR176 GPR75 GRIN2A GRIP1 GTF2A1 GTSF1 GUCY1B1 GXYLT2 HACD2 HAS2 HEPHL1 HIP1 HIPK3 HMCN1 HNF4G HRNR IGFBP5 IGSF10 IKZF3 IL36G IL36RN IL6R IL6ST IL7R IMPG1 INHA INHBA IPMK ISL1 ITGA2 ITGA8 ITGB3 KBTBD7 KCND3 KCNS1 KCNS3 KIAA1549L KIRREL1 KLF7 KLHDC7A KLHL11 KLHL23 KLK12 KNL1 KRT2 KRT75 KRT81 LATS1 LCE3D LCE3E LCOR LEPROT LIMS1 LMTK2 LRIG3 LRRC15 LRRN1 LURAP1L LY75 MACF1 MAGEA3 MAGEA6 MAGED4B MAML2 MAN1A1 MAN2A1 MAP2 MAP3K13 MAPT MARK1 MBNL3 MCOLN3 MCRIP2 MFHAS1 MGAT5 MICAL2 MMP10 MMP13 MMP7 MOXD1 MPZL3 MRAP2 MSLN MT1A MT1G MT1H MT1M MUC21 MUC4 MYO3A MYO9A MYOM3 MYSM1 N4BP2 NAV3 NBEA NBEAL1 NBPF10 NBPF14 NBPF9 NCOA2 NCR3LG1 NDNF NDRG4 NECTIN3 NEFL NEFM NEU3 NFATC2 NFIC NGB NHSL2 NID1 NIPAL1 NIPAL2 NLGN4X NR2F1 NR3C2 NTRK2 OGDHL OLFM1 P2RX7 P2RY1 PALM2AKAP2 PARD3B PAX5 PAX7 PAX9 PCDHA4 PCDHA6 PCDHAC1 PCDHAC2 PCDHGA9 PCDHGC5 PCLO PCSK5 PER3 PGAP4 PLA2G3 PLA2G4E PLA2G4F PLCE1 PLCH2 PLEKHG1 PLEKHH2 PLEKHS1 PLXNC1 PNMA2 PNMA6A POF1B POPDC1 POSTN PPM1L PPP4R4 PPTC7 PRDM16 PRDM5 PRELP PRKD1 PRKG1 PRLR PRR11 PRSS3 PSD3 PTAFR PTPN13 PTPRG PTPRZ1 PWWP3B RAB27B RAB9B RAD54L2 RADX RAET1L RALGAPA2 RAPGEF6 RASA2 RASEF RASSF3 RASSF6 RASSF8 REL REST RGS17 RIMBP2 RIMS2 RIMS3 RNF128 RNF168 RNF212 ROR1 RORA ROS1 RPL29 RPL39 RPS27 RPS28 RPTN RUNX1T1 SACK1G SALL2 SALL4 SBNO1 SCN8A SCNN1B SCNN1G SDK1 SDK2 SDR16C5 SDR9C7 SELE SERINC5 SERPINB7 SERTAD4 SETBP1 SGSM1 SHCBP1L SHISA2 SHOX2 SHPRH SIDT1 SKIL SLC10A6 SLC16A9 SLC24A3 SLC28A3 SLC2A10 SLC4A4 SLC5A1 SLC60A1 SLC6A15 SLCO4C1 SLIT2 SLITRK6 SLX4IP SMAD9 SMC1B SNX29 SOBP SORBS1 SOX2 SOX21 SOX30 SPATA13 SPATA6 SPSB4 SPTSSB SSC5D SSTR5 ST6GAL1 STRN SULF1 SULT1E1 SYCP2 SYNC SYNDIG1 SYNJ2 SYNPO2 SYTL2 TAF1L TAOK1 TBC1D8B TCP11 TCP11L2 TDRD9 TENM2 TFPI2 TGFBRAP1 TGM5 TIAM1 TMEM139 TMEM150C TMPRSS11F TMPRSS2 TMTC2 TNC TNFSF12-TNFSF13 TNIK TNNC1 TOX3 TRIO TRPC1 TRPV3 TSHZ2 TSHZ3 TSSK4 TTBK2 TTC22 TTLL7 UGCG UGT8 UHMK1 UNC93A USP12 USP49 USP51 VSIG1 VWA7 WNK3 WNT9A WWTR1 XCL1 XYLT1 ZDHHC20 ZFPM2 ZFR2 ZKSCAN8 ZMAT1 ZNF281 ZNF354C ZNF365 ZNF366 ZNF430 ZNF462 ZNF541 ZNF641 ZNF699 ZNF711 ZNF827 ZNHIT2

Column: mmc13.xlsx-CHOL-id
Caption: Table S12. Changes of mRNA in the high CPI group across TCGA 33 cancer types, related to Figure 5
Genes (658): ABCA4 ABO ACAT1 ACE ACE2 ACER2 ACO1 ACO2 ACOT11 ACSM1 ACSM2B ACTA1 ACVR2B ADAM10 ADAMTS1 ADD3 ADGRB1 AGR2 AGR3 ALDH4A1 ALKBH3 ALOX15 ALX3 AMBP AMOT ANG ANGPTL3 ANGPTL4 ANK3 ANKK1 ANKRD34B ANKRD36B ANKRD45 ANXA10 AP3B2 APCS APOBEC3A APOE AQP2 AQP5 ARHGAP11A ARHGAP11B ARHGAP24 ARHGAP27 ARHGAP42 ARHGAP44 ARHGAP8 ARHGEF19 ARID5B ARTN ASAH2B ASB16 ASPM ATAD5 ATE1 ATP11A ATP13A4 ATP2B2 ATP2C2 ATP5F1B ATP5MC3 AVIL B3GALT1 B3GNT8 BARD1 BCL2L14 BCL2L15 BCORL1 BEND3 BICD1 BMP7 BPIFB1 BRWD3 BTBD8 BTG2 C19orf33 C1QL1 C20orf204 C21orf91 C4A C4BPA C5 C6 CA4 CACNA1F CACNB1 CAPS CARD14 CARMIL3 CASQ2 CASTOR2 CASZ1 CATSPERT CBLC CBX2 CBX6 CCDC144A CCDC186 CCDC39 CCDC88C CCND2 CCP110 CD14 CDC14A CDCA7 CDH3 CDK5R2 CDKL2 CDKL5 CDKN2A CDKN2B CEACAM6 CELA3A CELF4 CELF6 CEMIP CENPE CFAP44 CFAP47 CFAP91 CFB CFI CHCHD10 CHD6 CHL1 CHODL CHRM1 CHRNA5 CIDEC CISD1 CKMT2 CLCN3 CLCNKB CLDN19 CLDN4 CLDN8 CLEC18A CLOCK CLYBL CNTN3 COL4A6 COL9A3 COX7B COX8A CPSF1 CRACD CRAT CRIP1 CSRNP3 CST2 CTSD CTSV CUZD1 CXADR CYB5R5 CYCS CYP26B1 DACH1 DACT2 DDIT3 DDX43 DGKA DGKG DLEC1 DLEU7 DNAH2 DNAH3 DNMT3B DOC2B DPF3 DPP6 DPY19L3 DRC1 DRICH1 DSC2 DTNA ECI2 EEF1A2 EFCAB13 EFCAB5 EGFL7 ELAPOR1 EML6 EN2 ENDOG EPHB3 EPPK1 ERCC6L2 ERN2 ESR2 ESRRA ESRRG ETV4 EVPL EXPH5 EYA4 FAIM2 FAM110A FAM110B FAM117B FAM13C FAM161A FAM167A FAM3D FAXDC2 FBXO41 FBXW10 FCAR FERMT1 FGF12 FGF7 FHIP1A FJX1 FLRT2 FLRT3 FLVCR1 FOXC1 FOXQ1 FRAS1 FREM2 FRMD5 FUT1 FUT2 FUT3 FXYD3 FZD7 GABRP GAD2 GALNT4 GAS2L3 GDPD1 GDPD3 GGT6 GHR GNB3 GOT1 GPC6 GPR179 GPR19 GPRC5A GRHL2 GRID2IP GRM5 GSDMB GSTM4 GSTP1 H1-3 H1-5 H2AC16 H2AC7 H4C16 HACD1 HAGHL HASPIN HELB HES2 HEY1 HIF3A HLA-B HOXA1 HOXA2 HOXA3 HOXA4 HOXA5 HOXA6 HOXA9 HOXB3 HOXB4 HOXB7 HOXC11 HOXC6 HOXC9 HOXD1 HOXD4 HPDL HR HSD11B1 HSPA1A HSPA1B HTRA1 IFNLR1 IGF1R IGF2BP1 IGSF5 IGSF9 IGSF9B IL17RD IL1A IL20RA IRF6 ITGB1BP2 ITGB8 ITPKA JAKMIP3 JRK KBTBD7 KCNC3 KCND1 KCNJ13 KCNJ6 KCNK13 KCNQ4 KCNS1 KCTD14 KCTD19 KIAA0319 KIAA1549 KIF14 KIF15 KITLG KLF15 KLF5 KLF8 KLHL11 KLHL31 KLK1 KLK13 KLK14 KLK5 KLK6 KNL1 KRT6B KRT6C KRTAP1-1 KRTAP4-1 LARP6 LATS1 LBP LDHD LFNG LGALS7 LGALS7B LHFPL3 LHX1 LHX4 LIMK2 LINGO1 LIPH LMBRD2 LMO3 LMTK2 LPO LRATD2 LRGUK LRIT3 LRP2 LRRC36 LRRC75A LRRCC1 LRRIQ3 LY6G6C MACF1 MAML2 MAML3 MANSC1 MAP10 MAP3K13 MAPK11 MAPK12 MATCAP2 MBOAT1 MDK MEGF10 METRNL METTL24 MEX3A MFAP5 MFHAS1 MFSD6L MGAM MINAR1 MINDY2 MLLT6 MME MPC1 MROH7 MRPL41 MSLN MTMR11 MUC16 MYBPC1 MYH14 MYO18B MYOCD N4BP2 NAPSA NBEAL1 NCCRP1 NCOA2 NCOA7 NDNF NDUFA8 NECTIN4 NEIL3 NEK6 NFKBID NHS NIPAL1 NIPAL2 NNT NODAL NQO1 NR1H4 NR4A1 NR4A2 NUDT4 NYAP1 NYNRIN OAF OCA2 ODAD1 OGDHL OLFM1 OR10Q1 OR2B6 OTX1 OVOL1 PAK6 PALM2AKAP2 PAQR8 PBX1 PCDH1 PCYT1B PDE3A PDE7A PDP1 PDX1 PELI1 PGAP1 PHACTR3 PKDCC PKP2 PLA2G10 PLA2G4D PLCB1 PLCB4 PLCH1 PLEKHA4 PLEKHA5 PLEKHG2 PLEKHG4B PLEKHG6 PLEKHH1 PLEKHM3 PLIN2 PLN PMFBP1 POMK POU2AF2 PPARGC1A PPIF PPP1R14D PPP1R1A PPP1R1B PRADC1 PRAMEF8 PRDM12 PRDM16 PRDM5 PRELID3A PRKG2 PROM2 PRR5-ARHGAP8 PRSS53 PSAT1 PSG4 PTCH2 PTGS2 PTK6 PTPRT PXMP2 PYDC1 RAB26 RAB3A RAC3 RAG1 RALYL RAPGEFL1 RASSF10 RBBP8NL RBL1 RBM46 RBP1 RBPMS2 RCOR2 RDH5 REL REST RFX2 RFX3 RGS17 RGS4 RIF1 RILP RIPPLY1 RNF128 RNF43 RSKR RSPH10B2 RTKN2 S100A1 S100A14 SACK1B SACK1H SALL4 SAMD12 SAMD13 SBK1 SCARA5 SCN1B SCN2A SCNN1A SEC14L2 SEMA3C SEMA4A SEMA6C SERINC5 SERPINB5 SERPING1 SFN SFRP2 SH3PXD2B SHF SHPRH SKP2 SLC13A2 SLC13A4 SLC16A5 SLC1A5 SLC2A12 SLC44A4 SLC44A5 SLC52A3 SLC5A1 SLC5A12 SLC5A8 SLC68A1 SLX4IP SMPD1 SMTNL2 SOCS7 SPAG17 SPATA32 SPATA6 SPIN4 SPRR3 SPTBN5 SRCIN1 SRGAP1 SRRM3 SRRM5 ST3GAL5 ST3GAL6 STK38L STOML3 STOX2 STXBP5 STXBP6 SUCNR1 SULT1C4 SYNE2 TAOK1 TBC1D32 TBC1D3G TDRKH TEKTIP1 TET1 TET3 TFAP2E TFF1 TGFBR3 TGM1 TIAM2 TICRR TIGD4 TJP3 TMC7 TMEM125 TMEM151A TMEM67 TMEM92 TMEM98 TMPRSS13 TMPRSS3 TMPRSS4 TMTC2 TNFRSF13C TNNI3K TOX3 TPD52 TRERF1 TRIM2 TRIM29 TRPM5 TRPV3 TSGA10 TSHZ2 TSPAN12 TTBK2 TTC22 TTLL10 TTLL7 UBAC1 UBXN7 UGT1A10 UGT3A2 UHRF1 UPK1A UPK1B UPK3A USP44 USP49 VEGFB VEGFD VILL VPS13B VWA2 WDHD1 WDR17 WNK1 WNT10A WNT16 WNT2 WNT6 XG XRCC2 ZBTB10 ZC3HAV1L ZFHX3 ZKSCAN1 ZNF117 ZNF121 ZNF211 ZNF217 ZNF233 ZNF281 ZNF284 ZNF417 ZNF532 ZNF543 ZNF550 ZNF558 ZNF619 ZNF620 ZNF623 ZNF626 ZNF660 ZNF678 ZNF710 ZNF713 ZNF749 ZNF750 ZNF774 ZNF785 ZNF81 ZNF85 ZNF860 ZSCAN12

Column: mmc13.xlsx-COAD-id
Caption: Table S12. Changes of mRNA in the high CPI group across TCGA 33 cancer types, related to Figure 5
Genes (471): ABCA12 ABCA6 ABCA8 ABCA9 ABCC2 ABLIM3 ABTB3 ACKR1 ACP3 ACSM3 ACTC1 ADAM33 ADAM8 ADAMTS10 ADAMTS12 ADAMTS16 ADAMTS2 ADAMTSL3 ADCY5 ADCYAP1 ADGRB1 ADGRD1 ADH1B AEBP1 AGR2 AGR3 AGTR1 AHNAK2 AK7 AKAP12 ALDH1L1 ALPK3 AMOTL1 ANGPTL1 ANK2 AOC3 AP3B2 APBB1 APCDD1L APOB APOD ARL11 ARSI ART3 ASB2 ATG9B ATOH1 ATP10A ATP11A ATP1A2 AVPR2 B4GALNT2 BACH2 BHMT2 BNC2 BOC BRSK2 BTBD19 C14orf132 C20orf204 C3 C4A C6orf15 C7 CACNA1H CACNA2D1 CACNG4 CADM3 CALB2 CAMK2B CAPN6 CARD11 CASQ2 CASTOR2 CATSPERZ CBX6 CCDC110 CCDC136 CCDC8 CCL19 CCL21 CCN5 CDHR2 CDKN2A CEL CENPU CES1 CGNL1 CHAC2 CHD5 CHI3L1 CHIT1 CHRD CHRDL1 CHRDL2 CHRNA3 CHST4 CILP CLCA1 CLDN11 CLDN15 CLMP CLSTN2 CNN1 CNTNAP1 COL10A1 COL11A1 COL11A2 COL14A1 COL1A1 COL27A1 COL6A2 COL7A1 COL8A1 COL8A2 COL9A3 COMP CPLX2 CRLF1 CRTAC1 CRYM CSDC2 CSMD2 CST2 CST6 CXCL17 CYP2W1 CYP4F2 CYP4F3 CYS1 DDR2 DES DKK4 DLX3 DMRT2 DPT DPYSL4 DRD2 DSG3 EDAR EEF1A2 EFEMP1 EGF ELFN2 ELN EMILIN1 EPHB6 EPYC ESPNL EVC F10 F13A1 F7 FABP4 FADS6 FAXDC2 FBLN1 FBLN2 FBXO16 FBXO2 FCN1 FGF19 FLNA FLNC FLRT2 FN1 FNDC1 FOXC1 FREM1 FREM2 FRMPD1 GABRE GALNT16 GAP43 GAS1 GAS7 GASK1A GDPD5 GFPT2 GGT7 GLI2 GLI3 GNAO1 GOLGA7B GPM6A GPR17 GREM1 GREM2 GRIK5 GRIN2C HAND2 HAP1 HAS1 HAVCR1 HECW1 HEPACAM2 HEPHL1 HHIP HHIPL1 HMCN1 HOXA6 HOXD10 HSPA4L HSPB6 HSPB7 HSPG2 IGF2 IGFBP5 IGFN1 IL37 INHBA INHBB ISLR ISLR2 ISM1 ITGA11 ITGA9 ITGAM ITGBL1 ITLN1 JPH2 KCNH2 KCNK15 KCNMB1 KIAA1755 KIF1A KIF26B KIF5A KIRREL1 KLHL3 KLHL30 KLK6 KRT17 KRT23 KRT40 KRT6B KRT6C KRTAP5-5 L1CAM L1TD1 LAMC3 LCN2 LIMS2 LMO3 LMOD1 LMTK1 LONRF2 LRP1 LRRC15 LRRN2 LTBP2 LTBP3 LY6G6D LY6G6F LYNX1 MAB21L2 MAB21L4 MAMDC2 MAPT MARCO MASP1 MB MDGA1 MEIS1 MFAP4 MFAP5 MMP17 MMP23B MN1 MND1 MNMIP1 MRAP2 MRC2 MRGPRF MSLN MTCL2 MTCL3 MUC16 MUC17 MXRA5 MYADML2 MYH11 MYH7B MYOCD MYOM3 MYT1 NAALADL1 NACAD NALCN NES NFATC2 NGFR NHSL2 NKAIN4 NKD1 NKD2 NLRP6 NNAT NOTUM NPR3 NPSR1 NPTX1 NPTX2 NPTXR NR2F1 NRK NRXN2 NTSR1 NXF2 NXPH3 OBSL1 OGN OMD PABPC1L PALM PBK PCBP3 PCDHB16 PCDHB4 PCDHB5 PCDHGA12 PCDHGB5 PCDHGB6 PCDHGB7 PCSK1N PDLIM4 PDZD4 PDZD7 PDZRN4 PGAM2 PHACTR3 PI16 PIGR PKP1 PLA2G2D PLA2G3 PLAC8 PLCH2 PLD4 PLIN1 PLIN4 PLP1 PLXNA4 PLXNB3 PMEPA1 PNMA8A PNMA8B PODN POU6F2 PPP1R1A PRAP1 PRDM6 PRELP PRIMA1 PRSS33 PSD PTCH2 PTGDS PTGER3 PTGIS PTPRN RAI2 RBFOX3 RBPMS2 REG1A REG3A REG4 RELN RGMA RIMBP2 RNF150 RPL22L1 RUNDC3A RUNX1T1 SALL4 SAMD11 SCARA3 SCARA5 SCARF2 SCN2B SCN7A SDK1 SELP SEMA3D SERPIND1 SFRP1 SFRP2 SFRP4 SGCA SH2D5 SHISA4 SHISA9 SHISAL1 SIGLEC1 SLC13A3 SLC14A1 SLC15A1 SLC1A7 SLC22A17 SLC28A2 SLC38A11 SLC39A2 SLC4A3 SLC7A4 SLC7A9 SLC9A2 SLC9A3 SLIT1 SLIT2 SLIT3 SORCS2 SOX10 SPA17 SPATA13 SPEG SPIN3 SPINK4 SPOCK1 SPTBN5 SRMS SSC5D SSUH2 ST6GALNAC1 STAB1 STRA6 STUM SYNM SYNPO2 TAFA5 TAS1R3 TBC1D3G TBX1 TBX15 TCN1 TENM4 TF TFPI2 TH THBS2 THBS4 TLR9 TM4SF20 TM6SF2 TMEM198 TMEM200B TMEM255B TMEM59L TNC TNNC2 TNS1 TNXB TREML2 TRIM54 TSHZ2 TSPAN18 TTYH1 TUB UCHL1 VIP VIPR2 VSTM2L WIF1 WNT10A WNT11 XPNPEP2 ZBTB46 ZCCHC24 ZFHX4 ZFPM2 ZNF512B ZNF853
